Paper: PMC6109089
Source: Rummagene, which extracts columns of genes from supplementary tables. Genes are given as human symbols even where the study used another organism, and not in the table's order.

Column: 41598_2018_31097_MOESM4_ESM.xlsx-Sheet1-Screened_germline_mutations
Caption: and are likely to predispose individuals to ovarian cancer and promote carcinogenesis (Supplementary Table **S3**)  Supplementary Table S3
Genes (17): RAD51, TP53, RAD50, BRIP1, BRCA1, FANCM, BARD1, MLH1, CHEK2, SMARCA4, MSH6, NF1, BRCA2, CDKN2B, MSH2, PALB2, KMT2C

Column: 41598_2018_31097_MOESM6_ESM.xlsx-Sheet1-Gene_refGene; 41598_2018_31097_MOESM3_ESM.xlsx-Sheet1-Gene_refGene
Caption: in each tumor spheroid. The full list of variants is listed in Supplementary Table **S5**  Supplementary Table S5
Genes (185): ARID1A, SPTB, KRTAP19-7, FOSL1, FBXL18, ATP13A5, FBXO17, CHRND, DEF6, LIN37, DSEL, NOS2, COL3A1, NLRP13, COL22A1, ZNF282, SPEG, GABRG2, TP53, TM7SF3, DPY19L1, GMIP, DICER1, FAM131A, WIPF3, YIF1B, LTB, OR2W1, ZBTB38, RAPGEFL1, HYDIN, GRIA2, PLOD2, RUNX1T1, KIAA0825, XCL1, PLEKHA1, ASNS, MAPKBP1, HEY2, DDX42, JPH3, WIPF2, LIPN, TRPA1, TRIM4, MYO10, THNSL1, GPR15, ZFR, OR1Q1, ITGAM, ANKFN1, YIPF1, NINL, ANKRD44, WNT3, GPR25, TTC21A, MUC22, ZKSCAN8, ZBTB22, PPP3R1, DHTKD1, GRIN2B, PELP1, FMO3, UBE2D3, SLC25A22, UBQLN1, MYO3A, LOC728392, TTLL4, ELAPOR2, MYOF, TEKTL1, RASAL3, DNAH10, TMEM106B, H1-4, ALDH16A1, OSBPL7, ZCWPW1, FANCD2, PABPC1L, DTNBP1, NPTX2, CNTLN, ITPRID1, PTPRF, NAV2, REPIN1, C4orf17, PRDM13, BRINP3, COA6, ADAM10, GABRA5, ARHGEF40, GBA2, KIAA1614, CYP11B2, TFB1M, KLRF1, FSD1, MON2, LPAR2, PRP4K, NEFH, KLHL2, SIGLEC14, MATN2, TAS1R2, EPPK1, TRIM33, UAP1, HOOK2, MYOC, DCLRE1A, MED25, ZBTB7A, NAALADL2, ZFHX4, CCDC158, DDX24, PSMA1, EPDR1, SHFL, USP8, PEPD, AZGP1, MYBL1, SRRT, PTP4A2, NBR1, MLNR, BCL11B, DOCK8, DDX52, KCNQ3, DOCK6, DMD, EVPL, CCL24, FGR, LAMA1, ZNF219, KANK2, DHX15, CLEC4F, FMO1, CYFIP1, IQUB, VPS13B, DCAF5, MAN2B2, MED20, RALY, RBBP5, TYK2, PLCG2, ECPAS, PRAMEF12, NPEPPS, LAPTM4B, HMCN2, MUC12, BRINP2, PPFIBP2, RBMXL3, ASIC1, MIA3, TOP1, KRAS, SLC1A2, ARHGAP1, OR4C3, ELFN2, LRRC8E, COL6A3, COA7, NEXMIF, MCM6, DNASE1L1, TSPAN12
